Paper: PMC6620033
Gene lists read by software from the paper's tables and supplementary files (Rummagene). Names were converted to human gene symbols, whatever the organism studied; row order is not kept.

Column: turkjbio-43-171.nxml--Cell_surface_marker_percentages
Caption: Cell surface marker percentages of BM-MSCsCD44CD73CD105CD146HLA-DRCD49eHLA-ABCCD90ALPCD200CD271
Genes (7): NT5E ITGA5 THY1 CD200 NGFR CD44 MCAM
